Paper: PMC4391502
Gene lists read by software from the paper's tables and supplementary files (Rummagene). Names were converted to human gene symbols, whatever the organism studied; row order is not kept.

Column: elife04525s002.docx-0-Unnamed_0
Caption: (Graphpad Software, La Jolla, CA) and Bioconductor/Lumi in R. Statistical results are summarized in **Supplementary file 1**  Summary of effect sizes and statistical significance testing.DOI: http://dx.doi.org/10.7554/eLife.04525.016
Genes (6): DSP IL10 NFAT5 PAK2 PNPT1 TRIM5

Column: elife04525s002.docx-1-Unnamed_0
Genes (9): CCL19 CCL21 CCL23 CCR7 CD19 CD7 CXCL9 MMP12 SPINK4

Column: elife04525s003.xlsx-Tenofovir_DOWN-regulated_genes-GENE_SYMBOL
Caption: 0.5 for induction or ≤ −0.5 for suppression, FDR ≤ 0.05 (Figure 1A,B and **Supplementary file 2**)  Lists of genes significantly up- or down-regulated by tenofovir 1% or nonoxynol-9 2% gels in 9 cm rectal biopsies over 7 days of treatment.DOI: http://dx.doi.org/10.7554/eLife.04525.017
Genes (348): AAK1 ABLIM1 ABRAXAS1 ACADM ACSL3 ADD3 AGFG1 AGO2 AHCTF1 ALG11 ALPP AMD1 ANKRD20A1 ANKRD30B ANKRD36 ANKRD36B ARID4B ARL16 ATP1B1 ATRX B3GNT6 B4GALT1 BAG4 BAGE5 BCLAF1 BIRC3 BLOC1S6 BLZF1 BMP2K BRI3BP BRWD1 C21orf58 C2orf69 CALD1 CAMK2D CARS1 CAST CATSPER2 CBX5 CCBE1 CCDC125 CDC42 CDC42BPA CDCP1 CDHR5 CDK11A CEP19 CEPT1 CERT1 CES2 CFAP418 CFAP74 CHGA CHRNA5 CLIC5 CMIP CMKLR2 COA8 CPEB4 CPT1A CRCP CREB1 CREBBP CSF2RA CTCFL CUEDC1 CUX1 CXorf38 DAPP1 DCAF11 DCBLD1 DCLRE1C DCUN1D1 DDR2 DDX17 DDX27 DDX51 DDX6 DENR DFFA DMC1 DSP DST DTWD2 DUSP19 DYRK2 EDN1 EDN3 EGLN1 EID2B EIF2AK4 EIF3CL EIF5A ELF2 ENTPD4 ENTPD5 ERAP2 EXO5 EXPH5 EZH2 FAM13A FBXW7 FCAR FFAR4 FGL2 FKBP14 FMC1 FRMD3 GCC2 GK5 GMCL1 GNL3L GOLIM4 GPRIN3 GRB2 GRIPAP1 GSDMB GTF2A1 HACD3 HACD4 HAUS2 HDLBP HIPK2 HNRNPL HNRNPR HNRNPU HOOK1 HSD17B7 HSPA1A HSPA1B HYPK ICA1 IKZF1 IKZF3 IL10 IL17RD IL6ST ILRUN INIP IRAK1BP1 ITGB1 ITPRIPL2 IVD JHY KCNH6 KCTD12 KIF1B KLHL28 KRCC1 LAMB1 LARP1B LBR LEP LIMS1 LIPH LMOD3 LSM12 M6PR MACROH2A1 MAGT1 MAP2K4 MARCHF6 MARVELD3 MATR3 MAZ MBD4 MBNL3 MBP MCM8 MCMDC2 MEF2A METTL21A MIGA1 MIMS1 MINDY1 MSL3 MUC1 MUC12 MUC4 MXI1 MYO3B N4BP2 NBPF10 NBPF11 NBPF14 NBPF20 NBPF8 NFAT5 NFATC2IP NFIC NFIX NIBAN1 NIPAL1 NLRP8 NR1D2 NUBPL NUCKS1 NUFIP2 OCIAD1 OPA3 OSBPL8 PAK2 PCYOX1 PDCL PDE8A PDE9A PDGFA PEDS1-UBE2V1 PIP4K2B PIP5K1B PLA2G2D PLCB4 PLEKHB2 PLIN5 PNPT1 POFUT1 PPA2 PPARGC1B PPDPF PPFIBP1 PPIG PRLR PROX1 PSMC1 PSMD12 PTGR2 PTP4A2 PTPRC QRFPR RAD21 RARRES1 RASEF RASSF6 RAX2 RBM12B RBM39 RBPJ RGPD8 RNF19A RORA RRBP1 SACK1E SCP2 SEMA3E SEPTIN6 SETX SF1 SF3B1 SGK3 SHROOM4 SLC25A51 SLC26A2 SLC35E1 SLC4A5 SMAD9 SNAPC1 SNRPD3 SON SORBS1 SP100 SPATA13 SPIN1 SPTBN1 SPTLC1 SRFBP1 SSBP3 SSH1 SSTR2 STRIP2 TAF13 TAOK1 TBC1D23 TBC1D32 TCF7L2 TDP1 TDRD1 TES TFCP2L1 TFPI TGFBRAP1 THOC2 TIPE1 TMEM106A TMEM17 TMEM236 TMEM267 TMEM45B TMOD3 TNFSF14 TNFSF15 TNPO1 TNRC6B TOB1 TPM1 TPM3 TPM4 TRIM13 TRIM5 TUT7 TYW3 UBE2H UBE2Z UBN2 UGCG UGGT1 UGP2 UGT8 UHMK1 USF1 USP1 USP2 USP33 USP49 VAPB VPS13C VPS41 WASHC2C WHAMM WSB1 WWOX XRCC2 XTBD1 YRDC YTHDC1 YWHAE ZC3HAV1 ZFP91 ZKSCAN1 ZMAT3 ZNF14 ZNF223 ZNF326 ZNF394 ZNF460 ZNF483 ZNF486 ZNF549 ZNF577 ZNF641 ZNF644 ZNF652 ZNF669 ZNF682 ZNF69 ZNF738 ZNF786 ZRANB1 ZRANB2

Column: elife04525s003.xlsx-N-9_DOWN-regulated_genes-GENE_SYMBOL
Genes (52): ABCG1 AQP8 ATP12A BTG2 CALD1 CCL5 CD3G CD74 CLEC3B CUEDC1 CXCL12 CYP27A1 DES EDN1 EFEMP1 EIF3CL EVI2B FAM107A FGL2 GZMA HINT3 HLA-DQA1 HLA-DRB3 IGFBP3 IKZF1 IKZF3 LRRN2 MT1H MT1M MYH11 MYL9 NAAA NAALADL1 NBPF20 NCF1 NIBAN1 PGM5 PKDCC PLAAT4 PLAC9 PTPRC RARRES2 RETNLB RORA S100A4 SELENBP1 SEPTIN6 SLC26A2 TAGLN TMEM140 TMEM37 TNFRSF13B

Column: elife04525s003.xlsx-Tenofovir_UP-regulated_genes-GENE_SYMBOL
Genes (128): ABHD3 ABI3BP ADGRG7 AGR3 ALOX5AP ANKRD37 ANXA2 APOBEC3B ARHGAP9 C1S C1orf162 C3 CCL19 CCL2 CCL21 CCL23 CCR6 CCR7 CD19 CD2 CD247 CD3D CD52 CD53 CD6 CD7 CD79B CD83 CD8A CDC45 CDKN3 CEP55 CHMP5 CNIH1 CORO1A CPA3 CR2 CTLA4 CTSH CTSK CTSV CXCL13 CXCL9 CXCR5 CYBRD1 DCK DDX60 DNAJC12 ENPP2 EPSTI1 F13A1 FCMR FCRL3 FCRLA FDCSP FMO5 FSCN1 FYB1 GBP1 GBP4 GEM GPR183 GRAP GREM1 GZMA GZMB GZMK HCLS1 HHLA2 HLA-DOB HOPX HPGD IDO1 IFI27 IFIT1 IL2RB IRAG2 ISG15 ITM2A KDELR3 KLRB1 KYNU LAMP3 LCP1 LEF1 LTB LUM LY96 LYL1 MGP MMP12 MMP7 MMP9 MX1 NUSAP1 OAS2 PAFAH1B3 PCLAF PLEK PLEKHS1 PPP1R16B PPP1R18 PRDX3 PRRX1 PSMB9 PTGDS PVRIG RASSF2 RFTN1 RGCC RPL10A SASH3 SELL SERPINA3 SIGLEC10 SLAMF6 SLC3A1 SPINK4 TLR10 TOP2A TRIM22 TUBA1A UBD UGT2A3 VCAM1 VPREB3 WIPF1 XAF1

Column: elife04525s003.xlsx-N-9_UP-regulated_genes-GENE_SYMBOL
Genes (53): ACAT2 ADORA2B AKR1B10 AKR1B15 ASS1 ATOSB CDC45 CEACAM1 CEP55 CYP51A1 DHCR24 DHCR7 DHRS9 DUSP6 ELOVL6 FASN FGFBP1 GDPD3 HMGCS1 HYAL1 IL1RN INSIG1 KDELR3 KLK12 KRT20 LAMA3 LDLR LGALS3 LIPG LSS MMP10 MMP3 MSMO1 MUC1 OASL OLFM4 P3H2 PHLDA2 PLAUR PLCXD1 REG1A REG4 S100A16 S100P SCD SERPINB5 SPINK4 SPINK5 SQLE TFF1 TFF2 TRIM15 UPP1
